Paper: PMC12409324
Source: Rummagene, which extracts columns of genes from supplementary tables. Genes are given as human symbols even where the study used another organism, and not in the table's order.

Column: mmc1.docx-2-Gene_human
Genes (7): IL6, GAPDH, TIMP1, SOD2, COL1A1, MMP1, MMP3

Column: mmc1.docx-2-Gene_Rat
Genes (5): COL1A1, MMP1, GAPDH, MMP3, TIMP1
